Paper: PMC3918099
Gene lists read by software from the paper's tables and supplementary files (Rummagene). Names were converted to human gene symbols, whatever the organism studied; row order is not kept.

Column: 1746-1596-9-25.nxml--Gene
Caption: the original two exome sequencing samples and another patient (3:1). As shown in Table **4**  Validation results of the seven selected variants3:2CACNA1DBMP6LRP1WNK1FBN1MEF2ADSC2
Genes (7): BMP6, CACNA1D, DSC2, FBN1, LRP1, MEF2A, WNK1
